Paper: PMC8301463
Gene lists read by software from the paper's tables and supplementary files (Rummagene). Names were converted to human gene symbols, whatever the organism studied; row order is not kept.

Column: biomedicines-09-00758.nxml--Mutated_Gene
Caption: 284 patients diagnosed with mucosal melanoma localized in different sites revealed 10 mutated genes (**Table 2**)  The main mutations that occur in melanomas and their frequency of occurrence [93,97,98,99,100,101,102]NRASBRAFNF1KITSF3B1TP53SPRED1ATRXHLA-ACHD8
Genes (10): SF3B1, SPRED1, KIT, HLA-A, TP53, ATRX, NRAS, BRAF, CHD8, NF1
